Paper: PMC4060285
Gene lists read by software from the paper's tables and supplementary files (Rummagene). Names were converted to human gene symbols, whatever the organism studied; row order is not kept.

Column: mmc1.xlsx-Acetylsites-Gene_Symbol
Caption: Dataset S1Lysine acetylome data comparing LDKO vs. flox livers
Genes (1008): AACS, AADAC, AADAT, AARS1, AASS, ABAT, ABCB10, ABCB7, ABCD3, ABCE1, ABHD14B, ACAA2, ACAD10, ACAD11, ACAD8, ACAD9, ACADL, ACADM, ACADS, ACADSB, ACADVL, ACAT1, ACAT2, ACBD5, ACLY, ACO1, ACO2, ACOT1, ACOT12, ACOT13, ACOT2, ACOX1, ACOX2, ACP6, ACSF2, ACSF3, ACSL1, ACSL5, ACSM1, ACSM3, ACSM5, ACSS2, ACSS3, ACTB, ACTC1, ACTG1, ACTG2, ACTN1, ACTN4, ACTR2, ACTR3, ACY1, ACY3, ADH1A, ADH5, ADK, ADSL, ADSS1, AFDN, AFG3L2, AFMID, AGL, AGMAT, AGXT, AGXT2, AHCY, AIFM1, AIMP1, AK2, AK3, AK4, AKR1A1, AKR1D1, AKR7A2, ALAD, ALB, ALDH1A1, ALDH1B1, ALDH1L1, ALDH2, ALDH3A2, ALDH4A1, ALDH5A1, ALDH6A1, ALDH7A1, ALDH8A1, ALDH9A1, ALDOA, ALDOB, ALG5, ALS2, ALX1, AMACR, ANKRD44, ANXA2, ANXA4, ANXA5, ANXA6, AOX1, AP1B1, AP1M1, AP2B1, AP2M1, APIP, APOA2, APOBEC2, ARAP1, ARCN1, ARF6, ARG1, ARHGDIA, ARIH1, ARPC1A, ARPC1B, ARPC2, ARPC3, ARPC4, ASH1L, ASL, ASS1, ATAD3A, ATL3, ATOX1, ATP1A1, ATP5F1A, ATP5F1B, ATP5F1C, ATP5F1D, ATP5F1E, ATP5IF1, ATP5ME, ATP5MF, ATP5MG, ATP5MK, ATP5PB, ATP5PD, ATP5PF, ATP5PO, AUH, BAAT, BBOX1, BBS9, BCAP31, BCKDHA, BCKDHB, BCKDK, BCL9L, BCLAF1, BCS1L, BDH1, BEND5, BHMT, BLVRA, BPHL, BPIFB6, BRD1, BUB3, C1QBP, CA3, CA5A, CACYBP, CALM1, CALR, CAND1, CANX, CAP1, CAPZA2, CAPZB, CARS1, CASP3, CAT, CBR1, CBR4, CBS, CBX1, CCDC22, CCDC25, CCDC51, CCDC88A, CCT2, CCT3, CCT5, CCT6A, CCT8, CDC37, CDC42, CDK5, CENPE, CENPV, CFL1, CFL2, CGN, CHDH, CHORDC1, CISD1, CISD2, CISD3, CKM, CKMT2, CLPP, CLPX, CLTC, CLYBL, CMAS, CMBL, CMPK1, COPA, COPB1, COPB2, COPG1, COPS4, COQ3, COQ6, COQ8A, COX17, COX4I1, COX5A, COX5B, COX6C, COX7A2, COX7B, COX7C, COXFA4, CPNE1, CPOX, CPS1, CPT1A, CPT2, CRAT, CREB3L2, CREBBP, CRIP2, CROT, CRYZ, CS, CSAD, CSE1L, CSHL1, CSTB, CTH, CTNNA2, CTNND1, CTTN, CYB5A, CYB5B, CYB5R3, CYFIP1, CYP27A1, CYP2E1, DAPK2, DARS1, DBF4, DBI, DBT, DCAKD, DCPS, DCTN1, DDAH1, DDB1, DDC, DDT, DDX1, DDX39B, DDX5, DECR1, DECR2, DEPTOR, DHFR, DHRS1, DHRS4, DHTKD1, DHX9, DLAT, DLD, DLG5, DLST, DMGDH, DNAJA1, DNM1L, DNPEP, DOCK7, DPYD, DPYS, DSP, DSTN, DYNLL2, EAF1, ECH1, ECHDC1, ECHS1, ECI1, ECI2, EEA1, EEF1A1, EEF1E1, EEF1G, EEF2, EHD1, EHD3, EHHADH, EIF2S1, EIF3A, EIF3B, EIF3C, EIF3E, EIF3L, EIF3M, EIF4A1, EIF4G1, EIF4H, EIF5B, ENDOG, ENO1, EP300, EP400, EPB41, EPHX1, EPHX2, EPRS1, ERG, ESD, ETFA, ETFB, ETFDH, ETFRF1, ETHE1, ETNPPL, FABP1, FABP2, FABP5, FAH, FAHD1, FAM162A, FANCL, FANK1, FARSA, FARSB, FASN, FAU, FBL, FBN1, FBP1, FDPS, FDX1, FDXR, FECH, FGG, FH, FHIT, FIS1, FKBP1A, FLII, FLNB, FMO3, FMO5, FNDC3A, FOXR2, FRA10AC1, FTCD, GAL3ST2, GALE, GALK1, GAPDH, GBE1, GBP1, GBP2, GCAT, GCDH, GCHFR, GCKR, GCLC, GCN1, GCSH, GDA, GDF7, GDI2, GFM1, GLDC, GLO1, GLOD4, GLS2, GLUD1, GLUL, GLYAT, GLYCTK, GMDS, GMPPB, GNMT, GOT1, GOT2, GPAM, GPD1, GPD2, GPI, GPT, GPT2, GPX1, GRHPR, GRPEL1, GSR, GSS, GSTA2, GSTA3, GSTA4, GSTK1, GSTM1, GSTM2, GSTM3, GSTM4, GSTO1, GSTP1, GSTT1, GSTZ1, GYS2, H2AC16, H2AJ, H2AX, H2AZ1, H2BC14, H2BC21, H2BC3, H3-3A, HAAO, HACL1, HADH, HADHA, HADHB, HAGH, HAL, HARS1, HCFC1, HDDC3, HDGF, HDHD2, HDHD3, HDLBP, HGD, HIBADH, HIBCH, HINT1, HINT2, HMGA1, HMGB1, HMGB2, HMGCL, HMGCS2, HMGN1, HMGN2, HMGN3, HMGN5, HNRNPA2B1, HNRNPF, HNRNPU, HOGA1, HPD, HSD11B1, HSD17B10, HSD17B12, HSD17B13, HSD17B2, HSD17B4, HSD17B8, HSDL2, HSP90AA1, HSP90AB1, HSP90B1, HSPA2, HSPA4, HSPA5, HSPA8, HSPA9, HSPD1, HSPE1, IAH1, IARS2, IBA57, IDE, IDH1, IDH2, IDH3A, IDH3G, IDI1, IFITM10, IMMT, IMPA1, ING4, INMT, ISOC1, IVD, IYD, JADE2, JADE3, JPH1, KANSL1L, KARS1, KAT6B, KAT7, KHDRBS3, KHK, KMO, KMT2C, KRT10, KRT18, KRT73, KRT8, KYAT1, KYAT3, KYNU, L2HGDH, LACTB, LACTB2, LAP3, LARP1, LARS2, LBR, LCLAT1, LCP1, LDHA, LETM1, LGALS3, LIAS, LMNA, LMNB1, LMNB2, LONP1, LRIG1, LRPPRC, LRRC59, LTA4H, LYPLAL1, LYRM4, MAOB, MAP2K3, MAT1A, MAVS, MB, MCCC1, MCCC2, MCEE, MCU, MCUR1, MDH1, MDH2, ME1, ME2, ME3, MECR, MGST1, MGST3, MIA3, MIF, MIX23, MLLT1, MLYCD, MMAB, MMUT, MOCS1, MPC2, MRPL11, MRPL12, MRPL19, MRPL30, MRPL37, MRPL38, MRPL39, MRPL47, MRPL58, MRPL9, MRPS18B, MRPS22, MRPS26, MRPS28, MRPS34, MRPS35, MRPS5, MRPS7, MRPS9, MSN, MSRA, MSRB1, MT-ATP8, MTAP, MTCH2, MTDH, MTHFD1, MTHFS, MTOR, MTPN, MTTP, MTX1, MYBPC1, MYH13, MYH2, MYH7, MYH8, MYH9, MYL1, MYL6, MYO1B, MYO6, NAA15, NAA30, NAA50, NADK2, NAGS, NAMPT, NAPRT, NAXE, NCOR2, NDRG2, NDUFA10, NDUFA12, NDUFA13, NDUFA2, NDUFA5, NDUFA7, NDUFA8, NDUFA9, NDUFAF4, NDUFB3, NDUFB4, NDUFB6, NDUFB9, NDUFS1, NDUFS2, NDUFS5, NDUFS6, NDUFS8, NDUFV1, NDUFV2, NDUFV3, NEUROD2, NFRKB, NFS1, NIPBL, NIPSNAP1, NIPSNAP2, NIPSNAP3A, NIPSNAP3B, NIT1, NIT2, NME1, NPEPPS, NPM1, NQO1, NQO2, NSUN6, NT5M, NUCLEOLIN, NUDT21, NUP107, NUP133, NUP205, NUP93, OAT, OCIAD2, OGDH, OLA1, OTC, OTUB1, OXCT1, OXNAD1, OXSM, P4HB, PA2G4, PABPC1, PABPC4, PAFAH2, PALB2, PAPSS2, PARK7, PATJ, PCBD1, PCBD2, PCCA, PCCB, PCF11, PCNP, PDCD5, PDCD6IP, PDHA1, PDHA2, PDHB, PDHX, PDIA3, PDIA4, PDIA5, PDLIM5, PDPK1, PECR, PFN1, PGAM1, PGAM2, PGAM5, PGD, PGK1, PGK2, PGM1, PGM2, PGRMC2, PHB1, PHB2, PHKA2, PHKB, PHKG2, PI4KA, PIK3C2B, PIPOX, PITPNA, PITPNB, PITRM1, PKLR, PLEC, PLPBP, PLS3, PMM2, PMPCA, PMVK, PNKD, PNP, PNPLA8, PNPO, PNPT1, POLI, POR, PPA1, PPA2, PPAT, PPCS, PPIA, PPIB, PPIF, PPM1A, PPP2R1A, PRDX1, PRDX3, PRDX5, PRDX6, PREB, PRODH, PRODH2, PRPF40A, PSMA2, PSMA3, PSMA4, PSMA6, PSMA8, PSMB10, PSMB3, PSMC1, PSMC4, PSMC6, PSMD1, PSMD12, PSMD14, PSMD3, PSMD4, PSMD7, PSME2, PTGES3, PTGR3, PTMS, PTPMT1, PURA, PURB, PYGL, PYGM, PYROXD2, QDPR, QPRT, RAB18, RAB1A, RABGAP1L, RAC1, RACK1, RARS1, RARS2, RBBP7, RBMX, RCC2, RDH11, RDX, RECQL5, REXO2, RGN, RHOA, RIDA, RIGI, RMDN1, RPL10A, RPL11, RPL13A, RPL14, RPL15, RPL18, RPL22, RPL23, RPL24, RPL27, RPL27A, RPL3, RPL30, RPL35A, RPL37, RPL38, RPL5, RPL7, RPL9, RPN1, RPS11, RPS12, RPS13, RPS15, RPS15A, RPS16, RPS17, RPS19, RPS2, RPS21, RPS24, RPS25, RPS27, RPS27A, RPS3, RPS4X, RPS5, RPS6, RPS9, RRBP1, RSF1, RUVBL1, S100A2, SAMHD1, SAR1A, SARDH, SARS2, SAT2, SCN2A, SCP2, SCRN3, SDHA, SDHB, SDS, SEC14L2, SEC14L3, SEC23A, SEC23B, SEC24A, SEC24C, SELENBP1, SELENOO, SEPHS2, SERBP1, SET, SF3A1, SGPL1, SHLD2, SHMT1, SHMT2, SHPK, SHTN1, SLC25A1, SLC25A11, SLC25A12, SLC25A13, SLC25A20, SLC25A22, SLC25A3, SLC25A4, SLC25A5, SLC27A2, SLC27A5, SLTM, SMARCA1, SMC3, SMG1, SND1, SNRPA, SNRPB2, SNU13, SNX5, SOD1, SOD2, SON, SORD, SP2, SPATA13, SPCS2, SPR, SPRYD4, SPTBN1, SPTBN4, SQOR, SRP68, SRP72, SSBP1, STARD10, STIP1, STOML2, SUCLA2, SUCLG1, SUCLG2, SULT1A1, SULT1C2, SUMO2, SUOX, SYTL2, TACO1, TAGLN2, TALDO1, TANC1, TAOK3, TARS1, TARS2, TBCA, TBL2, TCOF1, TCP1, TDRD7, TECR, TF, TFAM, TGM2, TKFC, TKT, TLE4, TMED10, TMEM205, TMLHE, TMOD2, TMSB10, TMSB4X, TMT1B, TMTC3, TOMM70, TOP1, TPI1, TPM1, TPM2, TPM3, TPMT, TPP2, TPR, TRAP1, TRIM33, TRMU, TSC22D1, TSG101, TST, TTLL4, TTLL6, TUBA1B, TUBA4A, TUBA8, TUBGCP5, TXLNG, TXN, TXN2, TXNRD2, TYW1, UACA, UBA1, UBE2L3, UBE2N, UBE2V2, UCHL5, UFC1, UGDH, UGP2, UGT1A5, UGT2A1, UQCR10, UQCRB, UQCRC1, UQCRC2, UQCRH, UQCRQ, UROC1, USO1, USP47, USP5, VAPA, VAPB, VARS1, VCL, VCP, VDAC1, VDAC2, VDAC3, VIM, VPS29, VSTM2L, VWA8, WBP2, WDR1, WDR11, XDH, XPO1, XYLB, YARS1, YTHDC1, YWHAB, YWHAE, YWHAG, YWHAZ, ZFP90, ZKSCAN1, ZNF22
